Paper: PMC9509351 (part 3 of 3)
Source: Rummagene, which extracts columns of genes from supplementary tables. Genes are given as human symbols even where the study used another organism, and not in the table's order.

Column: 41597_2022_1681_MOESM6_ESM.xlsx-Old_analysis_amplification_peak-Unnamed_15
Caption: related genes and highlighted different loci between the old and new analyses (Supplementary Table **6**)  Table S6
Genes (11): ADNP CIAO3 COL18A1 GATA5 GPR87 HDAC11 LGALS8 PRKCQ RAPGEFL1 SLC9D1 TMEM18

Column: 41597_2022_1681_MOESM6_ESM.xlsx-Old_analysis_amplification_peak-Unnamed_16
Caption: related genes and highlighted different loci between the old and new analyses (Supplementary Table **6**)  Table S6
Genes (11): AKR1C3 DCUN1D2 GSDMB MOCS3 MTR RBBP8NL RNASEH1 SPATC1L SUCNR1 TPSB2 TSEN2

Column: 41597_2022_1681_MOESM6_ESM.xlsx-Old_analysis_amplification_peak-Unnamed_17
Caption: related genes and highlighted different loci between the old and new analyses (Supplementary Table **6**)  Table S6
Genes (9): ALKAL2 BCAS4 CHCHD4 LMF1 NET1 NID1 P2RY12 PCID2 PPP1R1B

Column: 41597_2022_1681_MOESM6_ESM.xlsx-Old_analysis_amplification_peak-Unnamed_18
Caption: related genes and highlighted different loci between the old and new analyses (Supplementary Table **6**)  Table S6
Genes (7): ANTKMT EIF2A KIN MIEN1 RGS7 UPF3A ZFP64

Column: 41597_2022_1681_MOESM6_ESM.xlsx-Old_analysis_amplification_peak-Unnamed_19
Caption: related genes and highlighted different loci between the old and new analyses (Supplementary Table **6**)  Table S6
Genes (8): CALML5 FAM110C GRTP1 MED12L METRN PGAP3 RNF114 RYR2

Column: 41597_2022_1681_MOESM6_ESM.xlsx-Old_analysis_amplification_peak-Unnamed_20
Caption: related genes and highlighted different loci between the old and new analyses (Supplementary Table **6**)  Table S6
Genes (6): ADPRHL1 ANKRD16 ORMDL3 SALL4 TARBP1 WDR24

Column: 41597_2022_1681_MOESM6_ESM.xlsx-Old_analysis_amplification_peak-Unnamed_21
Caption: related genes and highlighted different loci between the old and new analyses (Supplementary Table **6**)  Table S6
Genes (7): CHAMP1 ERICH6 HAGHL PARD6B TASOR2 TBCE ZPBP2

Column: 41597_2022_1681_MOESM6_ESM.xlsx-Old_analysis_amplification_peak-Unnamed_22
Caption: related genes and highlighted different loci between the old and new analyses (Supplementary Table **6**)  Table S6
Genes (6): GPR137B METTL26 SFMBT2 TMEM255B TSHZ2 WIPF2

Column: 41597_2022_1681_MOESM6_ESM.xlsx-Old_analysis_amplification_peak-Unnamed_23
Caption: related genes and highlighted different loci between the old and new analyses (Supplementary Table **6**)  Table S6
Genes (6): ASB13 GSDMA IGSF10 MCRIP2 RIPOR3 TSNAX

Column: 41597_2022_1681_MOESM6_ESM.xlsx-Old_analysis_amplification_peak-Unnamed_24
Caption: related genes and highlighted different loci between the old and new analyses (Supplementary Table **6**)  Table S6
Genes (5): AADACL2 MSL1 RHOT2 TUBAL3 ZNF124

Column: 41597_2022_1681_MOESM6_ESM.xlsx-Old_analysis_amplification_peak-Unnamed_26
Caption: related genes and highlighted different loci between the old and new analyses (Supplementary Table **6**)  Table S6
Genes (5): AKR1E2 KMO LRRC3C PEDS1-UBE2V1 WFIKKN1

Column: 41597_2022_1681_MOESM6_ESM.xlsx-Old_analysis_deletion_peak-genes_in_wide_peak
Caption: related genes and highlighted different loci between the old and new analyses (Supplementary Table **6**)  Table S6
Genes (34): A1BG ACACA ACAT2 ADA ADRA2C ARHGDIG ATF1 CARS1 CDKN2A CHL1 CLCN6 CRIP1 CRK CSNK2A1 DFFB GCHFR GNA12 GNG7 GSTP1 HMOX2 HTR1A IRF4 KCNJ12 OPCML OR4K5 PARP8 PTEN RCBTB2 SHH SLC1A1 SLC25A25 SLC25A4 SPG7 UBE2N

Column: 41597_2022_1681_MOESM6_ESM.xlsx-Old_analysis_deletion_peak-Unnamed_3
Caption: related genes and highlighted different loci between the old and new analyses (Supplementary Table **6**)  Table S6
Genes (47): ACADVL ADAM8 ADD3 ADORA2A AK3 ALAS1 AMELX ANKRD11 ARFIP1 BCL2 CARD11 CASP3 CDKN2B CELA1 CEP104 CETP CHD1 CRADD CRIP2 DNAJA3 DNMT1 EMB EVC EXOC2 FKBP1A GADD45B H1-0 HBA1 HNF4A IGF2R IGSF9B IVD KIF2A LMBR1 MAP2K3 MTHFR NAIF1 NDUFV1 OR11H2 OSBPL5 PARP4 RB1 RPS5 TADA2A TEX28 TRPM1 YWHAE

Column: 41597_2022_1681_MOESM6_ESM.xlsx-Old_analysis_deletion_peak-Unnamed_4
Caption: related genes and highlighted different loci between the old and new analyses (Supplementary Table **6**)  Table S6
Genes (44): ADORA3 ADRA1A ADRA2A ALOX5AP AMZ1 ASGR1 CABP2 CD69 CDH7 CDIP1 CWC27 CYP2E1 DUSP22 DUSP7 F11 FAN1 GRK3 HBA2 HNF1B KLLN LGALS1 LPA LPAR6 LRRC47 MSX1 MT1G MYBL2 MZF1 NCAPD3 NPPA OPN1MW OR4K1 RAD51 S1PR2 SLC11A2 SLC25A6 SOCS2 SOX12 SPATA6L ST8SIA4 TLR1 TMEM11 TRARG1 ZNF778

Column: 41597_2022_1681_MOESM6_ESM.xlsx-Old_analysis_deletion_peak-Unnamed_5
Caption: related genes and highlighted different loci between the old and new analyses (Supplementary Table **6**)  Table S6
Genes (44): ACAD8 ACSL1 ADAMTS6 AGXT ALX3 APBA2 ATP12A ATP1B2 BAHD1 BHLHA9 C1orf174 CDC37L1 CDKN1B CHRNA2 CRYBA4 CYB5A DDX52 DMRTA1 DUSP5 ECHS1 FBXW7 FOXQ1 HBM LGALS2 MAS1 MECP2 MRGPRG MRPL4 MT1H NMRAL1 NOM1 NPPB OR4K15 PLCG1 PLXNC1 POU6F1 RGMB SDK1 SHROOM2 TCF15 TLR6 TWF2 USP22 ZNF132

Column: 41597_2022_1681_MOESM6_ESM.xlsx-Old_analysis_deletion_peak-Unnamed_6
Caption: related genes and highlighted different loci between the old and new analyses (Supplementary Table **6**)  Table S6
Genes (38): AMPD2 ARHGAP6 B3GAT1 BRCA2 CD68 CLU CREBL2 CRYBB1 DHRS7B DIMT1 DUSP14 FAM174A FAT1 FECH FHDC1 HBQ1 HUS1B INPP5A KIF1A MAP3K4 MFNG MRPL42 MT1X MTA1 MTMR10 MXI1 NSG1 OPN1LW OR4K14 PLOD1 POC1A PSMF1 PTTG2 RPUSD2 SRSF6 TFCP2 UBALD1 UBE2M

Column: 41597_2022_1681_MOESM6_ESM.xlsx-Old_analysis_deletion_peak-Unnamed_7
Caption: related genes and highlighted different loci between the old and new analyses (Supplementary Table **6**)  Table S6
Genes (38): ATP5PB BOK C16orf96 CCL17 CDK8 CDRT15L2 CEP83 CHRFAM7A CHRNB1 CRYBB2 EMP1 EPHX2 FRG1 GABRA5 GLIS3 HBZ IPO11 KDSR MAD2L2 OR4L1 PLG POLR2F PPP1R14D RNF32 SLC4A8 SNPH STS STX18 SYNRG TBC1D1 THYN1 TIGD4 TKTL1 TLR9 TOP1 TRIM28 UTF1 XPNPEP1

Column: 41597_2022_1681_MOESM6_ESM.xlsx-Old_analysis_deletion_peak-Unnamed_8
Caption: related genes and highlighted different loci between the old and new analyses (Supplementary Table **6**)  Table S6
Genes (33): ARSD C17orf78 CCL22 CD53 CDX2 CENPK CLDN7 COL6A3 CYTL1 DAZAP2 DPYSL4 ETV6 FBXO2 GABRB3 GALR1 KLF3 MAFB MPG NATD1 NTM OPN1MW2 OR4N2 PACS2 PLPP6 PTK2B RAC2 RMDN3 SHOC2 SIRPB1 SLC22A1 SLC27A5 TMEM154 WDR82

Column: 41597_2022_1681_MOESM6_ESM.xlsx-Old_analysis_deletion_peak-Unnamed_9
Caption: related genes and highlighted different loci between the old and new analyses (Supplementary Table **6**)  Table S6
Genes (30): ANGPT2 ARSL CHI3L2 CRYBB3 CX3CL1 DLG4 DNAJC17 DTYMK FBXO6 FGF9 GABRG3 GALNT6 GLYCTK GPR19 GRP ING2 JAM3 NME4 OR4K2 PGM2 RBCK1 SGK2 SLC22A3 SMC3 SOX10 STK32B TMEM121 TRIM35 TUBGCP2 ZNF324

Column: 41597_2022_1681_MOESM6_ESM.xlsx-Old_analysis_deletion_peak-Unnamed_10
Caption: related genes and highlighted different loci between the old and new analyses (Supplementary Table **6**)  Table S6
Genes (32): AGTRAP ARHGAP11B ARSF BLK CHMP2A CSF1 DDT DUX4 DVL2 FLT1 GBX2 GLB1L2 GRIN2B IRF2 KNL1 LGALS9B LMAN1 LYAR NPRL3 OR4K13 PGCKA1 PPM1M RNF180 SCARA3 SDCBP2 SERINC3 SLC12A3 SLC22A2 SMNDC1 SSTR3 TEDC1 TMT1A

Column: 41597_2022_1681_MOESM6_ESM.xlsx-Old_analysis_deletion_peak-Unnamed_11
Caption: related genes and highlighted different loci between the old and new analyses (Supplementary Table **6**)  Table S6
Genes (28): ANGPT4 ASMT AXIN1 CCDC25 CTSB DISP3 EIF4A1 FLT3 GALR3 GGT1 GNAI3 GPC1 KLKB1 KLRB1 LETMD1 MBP NDN NUP93 NWD2 OR4K17 PDCD4 PTPRT SOD2 SREK1IP1 TMEM128 VPS26B ZFYVE19 ZNF446

Column: 41597_2022_1681_MOESM6_ESM.xlsx-Old_analysis_deletion_peak-Unnamed_12
Caption: related genes and highlighted different loci between the old and new analyses (Supplementary Table **6**)  Table S6
Genes (27): BBIP1 BIN2 CLCN4 DEFA1 DISP2 EIF5A EVC2 GGT5 GJA3 GLB1L3 GNAT2 GPR35 HERPUD1 KIAA2013 KLRC1 MC4R MTNR1A OCA2 PBK PKIG POTEG RGS11 RGS7BP TCP1 TMEM74B TRIOBP VENTX

Column: 41597_2022_1681_MOESM6_ESM.xlsx-Old_analysis_deletion_peak-Unnamed_13
Caption: related genes and highlighted different loci between the old and new analyses (Supplementary Table **6**)  Table S6
Genes (30): ARL2BP CALY CCDC32 CDC42EP1 CSF2RA DEFA3 DYNLT1 FBXO44 FGF11 GJB2 GSTM1 GSTT1 HDLBP KLRC2 LRRC70 NARS1 OR11H12 OTOP1 RAB11FIP3 RBM20 SIRPG SMAGP SNRPN SPATA19 STMN4 TEX22 TLR10 TLR3 ZBTB45 ZHX3

Column: 41597_2022_1681_MOESM6_ESM.xlsx-Old_analysis_deletion_peak-Unnamed_14
Caption: related genes and highlighted different loci between the old and new analyses (Supplementary Table **6**)  Table S6
Genes (27): CFAP46 CSRNP2 DEFA4 DRAXIN ESCO2 EZR FAM114A1 GCAT GPM6B GPR12 GPS2 GSTM2 GSTT2 INPP5D KLRC3 KNSTRN L3MBTL1 MRPL28 NFATC1 NSFL1C OR4Q3 PLLP SHISAL2B SORBS2 TJP1 ZBTB49 ZNF837

Column: 41597_2022_1681_MOESM6_ESM.xlsx-Old_analysis_deletion_peak-Unnamed_15
Caption: related genes and highlighted different loci between the old and new analyses (Supplementary Table **6**)  Table S6
Genes (25): ARAP2 CHST14 DECR2 DEFA5 DUX4 GSTM3 GTF3A HCCS IFT52 KCNJ18 KLRD1 LRRC27 MIF NDUFA10 OR4M1 POLR2A PSME3IP1 SCARA5 SERPINB2 SH3BP1 SYNJ2 TMPRSS12 TRIB3 UBE3A ZNF497

Column: 41597_2022_1681_MOESM6_ESM.xlsx-Old_analysis_deletion_peak-Unnamed_16
Caption: related genes and highlighted different loci between the old and new analyses (Supplementary Table **6**)  Table S6
Genes (21): ADGRA1 ATP8B1 DEFA6 DTHD1 FAM149A GGA1 GSTM4 HIGD1C HMGB1 IL3RA LRP6 MKRN3 MMP11 NLRC5 NRSN2 OSER1 POLR3K POTEM SHBG WTAP ZNF584

Column: 41597_2022_1681_MOESM6_ESM.xlsx-Old_analysis_deletion_peak-Unnamed_17
Caption: related genes and highlighted different loci between the old and new analyses (Supplementary Table **6**)  Table S6
Genes (18): ANOS1 CCDC9B CYTH4 DEFB1 DEFB126 GSTM5 JPH2 LUC7L MRPL18 NEU2 NKX6-2 OLR1 PDX1 RSPRY1 SERPINB5 SLC2A4 SMARCB1 ZNF324B

Column: 41597_2022_1681_MOESM6_ESM.xlsx-Old_analysis_deletion_peak-Unnamed_18
Caption: related genes and highlighted different loci between the old and new analyses (Supplementary Table **6**)  Table S6
Genes (20): C15orf62 CARD10 CD99 CPNE2 DEFB4A FAM110A HERC2 KCNA2 KNDC1 LPIN3 MAB21L1 PDCD1 PDLIM3 PGAP6 PRB1 RELL1 SERPINB8 SNRPD3 SNX9 SOX15

Column: 41597_2022_1681_MOESM6_ESM.xlsx-Old_analysis_deletion_peak-Unnamed_19
Caption: related genes and highlighted different loci between the old and new analyses (Supplementary Table **6**)  Table S6
Genes (17): AGPAT4 CLDN22 CLN8 EIF3L GDAP1L1 KCNA3 MID1 MIPEP MTG1 PHGR1 PPP1R7 PRB3 RHBDF1 SERPINB10 SNURF TP53 ZCCHC3

Column: 41597_2022_1681_MOESM6_ESM.xlsx-Old_analysis_deletion_peak-Unnamed_20
Caption: related genes and highlighted different loci between the old and new analyses (Supplementary Table **6**)  Table S6
Genes (15): CYFIP1 FDFT1 GPR143 KCNA10 PABPC3 PDXP PRB4 SAG SCRT2 SERPINB13 SYCE1 TNK1 TPST2 TULP4 UFSP2

Column: 41597_2022_1681_MOESM6_ESM.xlsx-Old_analysis_deletion_peak-Unnamed_21
Caption: related genes and highlighted different loci between the old and new analyses (Supplementary Table **6**)  Table S6
Genes (17): CDKN2AIP ENTREP2 GATA4 KCNC4 NOL12 PDIA2 PMAIP1 PRAP1 PRH1 PRKX SLC52A3 SPECC1L SPP2 TMEM181 TNFSF13 TTPAL UBL3

Column: 41597_2022_1681_MOESM6_ESM.xlsx-Old_analysis_deletion_peak-Unnamed_22
Caption: related genes and highlighted different loci between the old and new analyses (Supplementary Table **6**)  Table S6
Genes (16): C22orf23 CABIN1 CHD6 DGKD KCND3 LRP2BP MSRA NPAP1 PRH2 PRPS2 RFC3 SERPINB3 SNRNP25 TBC1D20 TNFSF12 ZNF511

Column: 41597_2022_1681_MOESM6_ESM.xlsx-Old_analysis_deletion_peak-Unnamed_23
Caption: related genes and highlighted different loci between the old and new analyses (Supplementary Table **6**)  Table S6
Genes (14): FAM234A FXR2 KLRC4 MICALL1 OVGP1 PER2 RNF6 SERPINB4 SEZ6L SIRPD STOX2 TNKS TOX2 TRAPPC2

Column: 41597_2022_1681_MOESM6_ESM.xlsx-Old_analysis_deletion_peak-Unnamed_24
Caption: related genes and highlighted different loci between the old and new analyses (Supplementary Table **6**)  Table S6
Genes (16): C20orf96 CFAP97 ELFN2 EMILIN3 LRRFIP1 MAGEL2 MPDU1 MYOM2 PWWP2B RAP1A RPL21 RSPH3 SHOX TFIP11 YBX3 ZNF236

Column: 41597_2022_1681_MOESM6_ESM.xlsx-Old_analysis_deletion_peak-Unnamed_25
Caption: related genes and highlighted different loci between the old and new analyses (Supplementary Table **6**)  Table S6
Genes (16): ACAP1 C1QTNF6 DLGAP2 FITM2 FNDC1 GPRC5A GSTT4 HDAC4 NSMCE3 PAOX SERPINB7 SGCG SRXN1 TBL1X TRAPPC11 WNT2B

Column: 41597_2022_1681_MOESM6_ESM.xlsx-Old_analysis_deletion_peak-Unnamed_26
Caption: related genes and highlighted different loci between the old and new analyses (Supplementary Table **6**)  Table S6
Genes (15): ANKRD54 ATP10A CENPU CLEC2B DEFB127 FARP2 FUOM GABARAP MFHAS1 R3HDML SERAC1 SLC16A4 SLC7A1 TMSB4X TNFRSF11A

Column: 41597_2022_1681_MOESM6_ESM.xlsx-Old_analysis_deletion_peak-Unnamed_27
Caption: related genes and highlighted different loci between the old and new analyses (Supplementary Table **6**)  Table S6
Genes (14): ARHGEF10 ARL4C CEPT1 CTDNEP1 CTDP1 DEFB129 GTSF1L JAKMIP3 NIPA2 SYTL3 TUBA3C VPREB3 WWC2 XG

Column: 41597_2022_1681_MOESM6_ESM.xlsx-Old_analysis_deletion_peak-Unnamed_28
Caption: related genes and highlighted different loci between the old and new analyses (Supplementary Table **6**)  Table S6
Genes (14): CHRFAM7A DEFB125 ELP5 GTPBP6 KBTBD11 LAMTOR5 PRR4 RAMP1 SNX25 SOCS6 STK32C TAGAP UPB1 ZMYM2

Column: 41597_2022_1681_MOESM6_ESM.xlsx-Old_analysis_deletion_peak-Unnamed_29
Caption: related genes and highlighted different loci between the old and new analyses (Supplementary Table **6**)  Table S6
Genes (12): AHCYL1 DEFB128 IFT88 KLRK1 PNLDC1 PUDP SENP3 SPAG11B STK25 SUSD2 VPS4B ZFP42

Column: 41597_2022_1681_MOESM6_ESM.xlsx-Old_analysis_deletion_peak-Unnamed_30
Caption: related genes and highlighted different loci between the old and new analyses (Supplementary Table **6**)  Table S6
Genes (10): AKAP17A ASPHD2 COPS8 DDX20 ENPP6 FBXO25 GABARAPL1 MTMR6 SIRPB2 ZNF516

Column: 41597_2022_1681_MOESM6_ESM.xlsx-Old_analysis_deletion_peak-Unnamed_31
Caption: related genes and highlighted different loci between the old and new analyses (Supplementary Table **6**)  Table S6
Genes (13): ARHGAP11B CAPN10 CHIA CLEC2D DCLK1 FRG2B GTF2H5 PINX1 PNPLA4 RSPO4 SLC2A11 TSHZ1 YBX2

Column: 41597_2022_1681_MOESM6_ESM.xlsx-Old_analysis_deletion_peak-Unnamed_32
Caption: related genes and highlighted different loci between the old and new analyses (Supplementary Table **6**)  Table S6
Genes (12): AGPAT5 CD226 DEFB132 GUCD1 OFD1 PASK RWDD4 SPRN ST7L TAS2R9 WRAP53 ZMYM5

Column: 41597_2022_1681_MOESM6_ESM.xlsx-Old_analysis_deletion_peak-Unnamed_33
Caption: related genes and highlighted different loci between the old and new analyses (Supplementary Table **6**)  Table S6
Genes (12): ASMTL ATG4B C20orf202 DEFB103B KL LRIF1 MALT1 MYO18B PLSCR3 PRIMPOL TAS2R8 TUBGCP5

Column: 41597_2022_1681_MOESM6_ESM.xlsx-Old_analysis_deletion_peak-Unnamed_34
Caption: related genes and highlighted different loci between the old and new analyses (Supplementary Table **6**)  Table S6
Genes (12): CSMD1 CTTNBP2NL GYG2 KIAA1671 NIPA1 NLGN2 NUP58 RAD21L1 SH3BP4 TAS2R7 TRIML2 TXNL4A

Column: 41597_2022_1681_MOESM6_ESM.xlsx-Old_analysis_deletion_peak-Unnamed_35
Caption: related genes and highlighted different loci between the old and new analyses (Supplementary Table **6**)  Table S6
Genes (10): ADNP2 CCDC110 FRY HPS4 INKA2 MTMR9 NGEF TAS2R13 ZBED1 ZBTB4

Column: 41597_2022_1681_MOESM6_ESM.xlsx-Old_analysis_deletion_peak-Unnamed_36
Caption: related genes and highlighted different loci between the old and new analyses (Supplementary Table **6**)  Table S6
Genes (10): AMIGO1 CYP4V2 DERL3 MCPH1 PHF23 PHLPP1 RAB9A SNED1 TAS2R10 USPL1

Column: 41597_2022_1681_MOESM6_ESM.xlsx-Old_analysis_deletion_peak-Unnamed_37
Caption: related genes and highlighted different loci between the old and new analyses (Supplementary Table **6**)  Table S6
Genes (9): FRMPD4 IFT54 NEDD4L NEURL4 OR4N4 PPP1R3B RBM15 SAP18 TAS2R14

Column: 41597_2022_1681_MOESM6_ESM.xlsx-Old_analysis_deletion_peak-Unnamed_38
Caption: related genes and highlighted different loci between the old and new analyses (Supplementary Table **6**)  Table S6
Genes (8): ANO7 HEBP1 MSL3 N4BP2L2 PIGN SAT2 SOX7 WDR77

Column: 41597_2022_1681_MOESM6_ESM.xlsx-Old_analysis_deletion_peak-Unnamed_39
Caption: related genes and highlighted different loci between the old and new analyses (Supplementary Table **6**)  Table S6
Genes (11): DDX47 EPS8L3 FAM167A GJB6 GOLGA6L1 KCTD11 MXRA5 PRLH RTTN SGSM1 TRIML1

Column: 41597_2022_1681_MOESM6_ESM.xlsx-Old_analysis_deletion_peak-Unnamed_40
Caption: related genes and highlighted different loci between the old and new analyses (Supplementary Table **6**)  Table S6
Genes (11): ANKRD37 C22orf15 CLEC1B DENND2D EGFL6 GOLGA8G HSPH1 KCNG2 SLC35G5 SPEM2 THAP4

Column: 41597_2022_1681_MOESM6_ESM.xlsx-Old_analysis_deletion_peak-Unnamed_41
Caption: related genes and highlighted different loci between the old and new analyses (Supplementary Table **6**)  Table S6
Genes (8): ANKMY1 CLEC1A GPR61 LHFPL7 SALL3 TMEM256 VCX WASF3

Column: 41597_2022_1681_MOESM6_ESM.xlsx-Old_analysis_deletion_peak-Unnamed_42
Caption: related genes and highlighted different loci between the old and new analyses (Supplementary Table **6**)  Table S6
Genes (8): CDH20 HELT KLRF1 PDS5B PPP2R3B PROK1 SCLY TMEM102

Column: 41597_2022_1681_MOESM6_ESM.xlsx-Old_analysis_deletion_peak-Unnamed_43
Caption: related genes and highlighted different loci between the old and new analyses (Supplementary Table **6**)  Table S6
Genes (9): ASB1 CDH19 FAM86B1 LRRC75B MANSC1 MTUS2 STRIP1 TLR7 TMEM95

Column: 41597_2022_1681_MOESM6_ESM.xlsx-Old_analysis_deletion_peak-Unnamed_44
Caption: related genes and highlighted different loci between the old and new analyses (Supplementary Table **6**)  Table S6
Genes (9): ATXN7L2 ERI1 LOC391322 MAGOHB SACS SPEM1 TIMM21 TLR8 UGT1A10

Column: 41597_2022_1681_MOESM6_ESM.xlsx-Old_analysis_deletion_peak-Unnamed_45
Caption: related genes and highlighted different loci between the old and new analyses (Supplementary Table **6**)  Table S6
Genes (10): CFAP96 CHCHD10 DRAM2 LATS2 LONRF1 RAX STYK1 TNFSF12-TNFSF13 UGT1A8 VCX2

Column: 41597_2022_1681_MOESM6_ESM.xlsx-Old_analysis_deletion_peak-Unnamed_46
Caption: related genes and highlighted different loci between the old and new analyses (Supplementary Table **6**)  Table S6
Genes (7): CIMAP3 GPRC5D RP1L1 SRRD TMX3 UGT1A7 VCX3A

Column: 41597_2022_1681_MOESM6_ESM.xlsx-Old_analysis_deletion_peak-Unnamed_47
Caption: related genes and highlighted different loci between the old and new analyses (Supplementary Table **6**)  Table S6
Genes (11): C1orf162 CLDN23 FAM234B FRG2 GEMIN8 NBEA PIWIL3 POTEB SLC35G6 UGT1A6 ZCCHC2

Column: 41597_2022_1681_MOESM6_ESM.xlsx-Old_analysis_deletion_peak-Unnamed_48
Caption: related genes and highlighted different loci between the old and new analyses (Supplementary Table **6**)  Table S6
Genes (6): CLEC7A DEFB104A PLCXD1 POLR1D UGT1A5 ZNF532

Column: 41597_2022_1681_MOESM6_ESM.xlsx-Old_analysis_deletion_peak-Unnamed_49
Caption: related genes and highlighted different loci between the old and new analyses (Supplementary Table **6**)  Table S6
Genes (6): BCL2L14 CRYL1 UBL4B UGT1A9 WWC3 ZNF407

Column: 41597_2022_1681_MOESM6_ESM.xlsx-Old_analysis_deletion_peak-Unnamed_50
Caption: related genes and highlighted different loci between the old and new analyses (Supplementary Table **6**)  Table S6
Genes (7): CNDP2 DUSP16 NLGN4X POMP PRAG1 SYPL2 UGT1A4

Column: 41597_2022_1681_MOESM6_ESM.xlsx-Old_analysis_deletion_peak-Unnamed_51
Caption: related genes and highlighted different loci between the old and new analyses (Supplementary Table **6**)  Table S6
Genes (6): APOLD1 ATP8A2 CRLF2 CYB561D1 RELCH UGT1A1

Column: 41597_2022_1681_MOESM6_ESM.xlsx-Old_analysis_deletion_peak-Unnamed_52
Caption: related genes and highlighted different loci between the old and new analyses (Supplementary Table **6**)  Table S6
Genes (6): CCDC102B GSG1 IL17D SLC6A17 TDRP UGT1A3

Column: 41597_2022_1681_MOESM6_ESM.xlsx-Old_analysis_deletion_peak-Unnamed_53
Caption: related genes and highlighted different loci between the old and new analyses (Supplementary Table **6**)  Table S6
Genes (7): ATG16L1 ATXN3L ERICH1 GSTT2B MPHOSPH8 OR4M2 RBFA

Column: 41597_2022_1681_MOESM6_ESM.xlsx-Old_analysis_deletion_peak-Unnamed_54
Caption: related genes and highlighted different loci between the old and new analyses (Supplementary Table **6**)  Table S6
Genes (6): BORCS5 DDTL SLC66A2 SOHLH2 TCEANC USP40

Column: 41597_2022_1681_MOESM6_ESM.xlsx-Old_analysis_deletion_peak-Unnamed_55
Caption: related genes and highlighted different loci between the old and new analyses (Supplementary Table **6**)  Table S6
Genes (6): FAM9A HJURP NETO1 PSPC1 TMEM52B ZNF596

Column: 41597_2022_1681_MOESM6_ESM.xlsx-Old_analysis_deletion_peak-Unnamed_56
Caption: related genes and highlighted different loci between the old and new analyses (Supplementary Table **6**)  Table S6
Genes (6): CLDN24 CLEC12A FAM9B HES6 PARD6G TNFRSF19

Column: 41597_2022_1681_MOESM6_ESM.xlsx-Old_analysis_deletion_peak-Unnamed_57
Caption: related genes and highlighted different loci between the old and new analyses (Supplementary Table **6**)  Table S6
Genes (5): ACKR3 CNDP1 CPAP FAM9C PRSS55

Column: 41597_2022_1681_MOESM6_ESM.xlsx-Old_analysis_deletion_peak-Unnamed_58
Caption: related genes and highlighted different loci between the old and new analyses (Supplementary Table **6**)  Table S6
Genes (6): C8orf74 DHRSX RNF17 RNPEPL1 SERPINB12 TAS2R43

Column: 41597_2022_1681_MOESM6_ESM.xlsx-Old_analysis_deletion_peak-Unnamed_59
Caption: related genes and highlighted different loci between the old and new analyses (Supplementary Table **6**)  Table S6
Genes (5): DEFB105A GAL3ST2 SERPINB11 TAS2R31 XPO4

Column: 41597_2022_1681_MOESM6_ESM.xlsx-Old_analysis_deletion_peak-Unnamed_60
Caption: related genes and highlighted different loci between the old and new analyses (Supplementary Table **6**)  Table S6
Genes (6): DEFB106A MRPL57 P2RY8 RAB17 SEC11C TAS2R46

Column: 41597_2022_1681_MOESM6_ESM.xlsx-Old_analysis_deletion_peak-Unnamed_61
Caption: related genes and highlighted different loci between the old and new analyses (Supplementary Table **6**)  Table S6
Genes (6): ARSH DEFB107A DSEL KATNAL1 TAS2R30 TRPM8

Column: 41597_2022_1681_MOESM6_ESM.xlsx-Old_analysis_deletion_peak-Unnamed_63
Caption: related genes and highlighted different loci between the old and new analyses (Supplementary Table **6**)  Table S6
Genes (5): DEFB130A DIPK1C DRC11 STARD13 TAS2R20

Column: 41597_2022_1681_MOESM6_ESM.xlsx-Old_analysis_deletion_peak-Unnamed_64
Caption: related genes and highlighted different loci between the old and new analyses (Supplementary Table **6**)  Table S6
Genes (5): CCBE1 MAB21L4 N4BP2L1 NEIL2 TAS2R50

Column: 41597_2022_1681_MOESM6_ESM.xlsx-Old_analysis_deletion_peak-Unnamed_65
Caption: related genes and highlighted different loci between the old and new analyses (Supplementary Table **6**)  Table S6
Genes (5): CBLN2 CLEC9A ILKAP TPTE2 VCX3B

Column: 41597_2022_1681_MOESM6_ESM.xlsx-Old_analysis_deletion_peak-Unnamed_68
Caption: related genes and highlighted different loci between the old and new analyses (Supplementary Table **6**)  Table S6
Genes (5): AGAP1 GOLGA6L6 RNF152 TAS2R42 TEX26
